Paper: PMC4313868
Source: Rummagene, which extracts columns of genes from supplementary tables. Genes are given as human symbols even where the study used another organism, and not in the table's order.

Column: v1.xml-Table_3-Gene
Genes (14): SMAD4, STK11, KRAS, ARID1A, FBXW7, AKT2, BRCA1, MAP2K4, TP53, BRCA2, PRSS1, ATM, KMT2C, PALB2
